Paper: PMC12396419 (part 9 of 10)
Gene lists read by software from the paper's tables and supplementary files (Rummagene). Names were converted to human gene symbols, whatever the organism studied; row order is not kept.

Column: mmc3.xlsx-CON1-Gene_names
Genes (627): ABLIM1, ACAA2, ACADM, ACADS, ACADSB, ACADVL, ACAT1, ACO2, ACOT13, ACOT9, ACSL1, ACSS1, ACTA1, ACTC1, ACTN1, ACTN2, ACTN4, ACTR2, ADIPOQ, AFG3L2, AGL, AHNAK, AIFM1, AK1, AK2, AK3, AK4, ALB, ALDH2, ALDH4A1, ALDH5A1, ALDH6A1, ALDH7A1, ALDOA, ALDOC, ALOX12, AMBP, ANKRD1, ANXA1, ANXA11, ANXA3, ANXA5, ANXA6, ANXA7, APCS, APOA1, APOA4, APOC1, APOE, APOH, APOO, APOOL, ARHGAP1, ARHGAP29, ARL6IP5, ARPC2, ARPC4, ASAH1, ASPN, ATAD3A, ATP1A2, ATP1A3, ATP1B1, ATP2A2, ATP5F1A, ATP5F1B, ATP5F1C, ATP5F1D, ATP5IF1, ATP5ME, ATP5MF, ATP5MG, ATP5MK, ATP5PB, ATP5PD, ATP5PF, ATP5PO, ATPAF1, BAG3, BCAT2, BCKDHA, BCKDK, BCS1L, BDH1, BGN, BLVRB, C1QBP, C3, C9, CALD1, CALU, CAMK2D, CANX, CAP1, CAP2, CAPN1, CASQ2, CAV1, CAV2, CAVIN1, CAVIN2, CCDC80, CCN1, CCT7, CD36, CDH13, CDH2, CEP162, CFL1, CFL2, CFTR, CHCHD3, CILP, CISD1, CKB, CKM, CKMT2, CLIC4, CLTB, CLTC, CLU, COL12A1, COL14A1, COL15A1, COL18A1, COL1A1, COL1A2, COL3A1, COL4A2, COL5A1, COL6A1, COL6A2, COL6A3, COL8A1, COQ5, COQ8A, COQ9, COX17, COX4I1, COX5A, COX5B, COX6B1, COX6C, COX7A1, COX7A2, COXFA4, CPAP, CPT1B, CPT2, CRAT, CRIP2, CRYAB, CS, CSRP1, CSRP3, CSTB, CTNNA1, CTNNA3, CTNNB1, CTSD, CUX1, CYB5A, CYB5B, CYB5R1, CYB5R3, CYC1, CYCS, DAG1, DCN, DCXR, DECR1, DES, DGLUCY, DLAT, DLD, DLST, DMD, DPYSL2, DSG2, DSP, DSTN, DTNA, DUSP3, ECH1, ECHS1, ECI1, ECI2, EEF1A2, EEF1D, EEF1G, EEF2, EHD2, EHD4, EIF4A3, EIF5A, ELN, EMD, EMILIN1, ENO1, ENO3, EP400, ERH, ESD, ETFA, ETFB, ETFDH, F13A1, F9, FABP3, FABP5, FAM162A, FBLN1, FBLN2, FBLN5, FBN1, FECH, FGA, FGB, FGG, FH, FHL1, FHL2, FIS1, FKBP1A, FLNA, FLNC, FN1, FXYD1, GANAB, GAPDH, GCDH, GCNT1, GDI2, GLO1, GMEB1, GNAI2, GOT1, GOT2, GPC1, GPD1L, GPI, GPX3, GSN, GSR, GSTK1, GSTO1, GSTP1, GYG1, GYS1, H1-2, H3-7, H4C1, HADH, HADHA, HADHB, HAGH, HBA1, HBB, HBD, HDHD5, HHATL, HIBADH, HIBCH, HIGD1A, HK1, HNRNPA2B1, HNRNPA3, HNRNPK, HNRNPU, HP, HRC, HRNR, HSD17B10, HSDL2, HSP90AA1, HSP90AB1, HSP90B1, HSPA2, HSPA5, HSPA8, HSPA9, HSPB1, HSPB2, HSPB6, HSPB7, HSPD1, HSPE1, HSPG2, HTRA1, IARS2, IDH2, IDH3A, IDH3B, IDH3G, ILK, IMMT, ISOC1, ITGB1, ITIH1, ITIH2, ITIH4, ITIH5, IVD, JUP, KCNIP3, KGD4, KRT1, KRT10, KRT2, KRT9, LAMA2, LAMA4, LAMA5, LAMB1, LAMB2, LAMC1, LASP1, LBP, LDB3, LDHA, LDHB, LDHD, LGALS1, LGALS3BP, LIMS1, LMNA, LMNB2, LONP1, LRPPRC, LTBP1, LTBP2, LUM, MACROD1, MAOA, MAOB, MAP3K19, MAP4, MB, MCCC1, MCCC2, MDH1, MDH2, MDK, ME2, MFGE8, MGST3, MLIP, MMRN2, MPC2, MSN, MT-ATP6, MT-CO1, MT-CO2, MT-CO3, MT-CYB, MT-ND2, MT-ND5, MTCH2, MTX2, MXRA7, MYBPC3, MYH13, MYH3, MYH6, MYH7, MYH7B, MYH9, MYL2, MYL3, MYL4, MYL5, MYO1C, MYOM1, MYOM2, MYOM3, MYOZ2, NACA, NDRG2, NDUFA10, NDUFA11, NDUFA12, NDUFA13, NDUFA2, NDUFA3, NDUFA5, NDUFA6, NDUFA7, NDUFA8, NDUFA9, NDUFAB1, NDUFB10, NDUFB11, NDUFB3, NDUFB4, NDUFB6, NDUFB7, NDUFB8, NDUFB9, NDUFS1, NDUFS2, NDUFS3, NDUFS4, NDUFS5, NDUFS6, NDUFS7, NDUFS8, NDUFV1, NDUFV2, NEBL, NES, NFS1, NIBAN1, NID1, NID2, NIPSNAP2, NIPSNAP3B, NNT, NSFL1C, OCIAD1, OGDH, OGN, OPA1, OR6N2, OXCT1, P4HB, PARK7, PCBP1, PCCA, PCCB, PCMT1, PCOLCE2, PDHA1, PDHB, PDHX, PDIA3, PDLIM1, PDLIM3, PDLIM5, PEBP1, PFKM, PFKP, PFN1, PGK1, PGM1, PGM5, PHB1, PHB2, PIK3C2B, PKM, PKP2, PLEC, PLG, PLGRKT, PLIN4, PLN, POSTN, PPIA, PPIB, PPP1R12B, PPP2R1A, PRDX1, PRDX2, PRDX3, PRDX5, PRDX6, PRELP, PRKCSH, PRPH, PRXL2A, PSMA1, PSMA6, PSMB5, PTGDS, PTGES2, PUS7, PXDN, PYGB, RAB7A, RACK1, RAD51D, RHOA, RNH1, RPL11, RPL15, RPL24, RPL29, RPL31, RPL35, RPL8, RPLP2, RPS14, RPS15A, RPS16, RPS18, RPS19, RPS20, RPS26, RPS28, RPS3, RPSA, RRAS, RRAS2, RSU1, RTN4, RUVBL1, S100A1, S100A10, S100A13, S100A6, SAMM50, SDC4, SDHA, SDHB, SERPINA1, SERPINE2, SERPINF1, SERPINH1, SFN, SFPQ, SGCA, SGCB, SGCD, SGCG, SIAE, SIRT5, SLC16A7, SLC20A2, SLC25A11, SLC25A12, SLC25A13, SLC25A20, SLC25A3, SLC25A4, SLC25A5, SLC25A6, SLC27A6, SLC4A4, SLC8A1, SLMAP, SMOC2, SMPX, SMYD1, SNTA1, SOD1, SOD2, SORBS1, SORBS2, SPP2, SPTAN1, SPTBN1, SPTBN4, SRL, SRPX, SSBP1, STOML2, SUCLA2, SUCLG1, SUCLG2, SYNM, SYNPO, SYNPO2, SYNPO2L, TAGLN, TAGLN2, TCAP, TEKT5, TF, TGFBI, TGM2, THBS4, THSD4, TINAGL1, TJP1, TLN1, TMEM131, TMEM65, TMOD1, TMSB4X, TNC, TNNC1, TNNI3, TNNT2, TNXB, TOLLIP, TOMM22, TPI1, TPM1, TPM2, TPM3, TPM4, TPP1, TST, TTN, TTR, TUBA4A, TUBA8, TUBB, TUFM, TXN, UBA1, UBN2, UNC45B, UQCR10, UQCRB, UQCRC1, UQCRC2, UQCRH, UQCRQ, VCAN, VCL, VCP, VDAC1, VDAC2, VDAC3, VIM, VTN, VWA1, WARS1, WDR1, XIRP1, YBX1, YWHAB, YWHAE, YWHAG, YWHAQ, YWHAZ, ZYX

Column: mmc3.xlsx-CON2-Gene_names
Genes (515): ABLIM1, ACAA2, ACADM, ACADVL, ACAT1, ACO1, ACO2, ACOT9, ACSL1, ACTA1, ACTC1, ACTN1, ACTN2, ACTN4, ADPRHL1, AHNAK, AHSG, AIFM1, AK1, AK3, AK4, ALB, ALDH2, ALDH4A1, ALDH5A1, ALDH6A1, ALDOA, ALDOC, AMBP, ANKRD1, ANXA1, ANXA11, ANXA3, ANXA5, ANXA6, APCS, APOA1, APOA4, APOE, APOO, APOOL, ARL6IP5, ASAH1, ATP1B1, ATP5F1A, ATP5F1B, ATP5F1C, ATP5F1D, ATP5IF1, ATP5ME, ATP5MF, ATP5MG, ATP5MK, ATP5PB, ATP5PD, ATP5PF, ATP5PO, B2M, BAG3, BANF1, BBOF1, BCAT2, BCKDHA, BCKDK, BCS1L, BDH1, BGN, C1QB, C1QBP, C1QC, C3, CALU, CANX, CASQ2, CAVIN1, CAVIN2, CCDC80, CD36, CD59, CDH2, CFL1, CFTR, CHCHD3, CILP, CISD1, CKB, CKM, CKMT2, CLTB, CLTC, CLU, COA6, COL14A1, COL15A1, COL18A1, COL1A1, COL1A2, COL3A1, COL4A2, COL5A1, COL6A1, COL6A2, COL6A3, COQ8A, COQ9, COX17, COX4I1, COX5A, COX5B, COX6B1, COX6C, COX7A1, COX7A2, COX7B, COXFA4, CPT1B, CRAT, CRIP2, CRYAB, CS, CSRP1, CSRP3, CSTB, CTNNA1, CTNNA3, CTNNB1, CTSD, CYB5B, CYB5R1, CYB5R3, CYC1, CYCS, DAG1, DBI, DCN, DCXR, DECR1, DES, DGLUCY, DLAT, DLD, DLST, DMD, DNAJB6, DPYSL2, DSP, DYNC1H1, ECH1, ECHS1, ECI1, ECI2, EEF1A2, EEF1D, EFEMP1, EHD2, EHD4, EIF4A3, EIF4H, ELN, EMILIN1, ENO1, ENO3, ERH, ETFA, ETFB, ETFDH, FABP3, FABP4, FABP5, FARSA, FBLN1, FBLN2, FBLN5, FBN1, FGA, FGB, FGG, FH, FHL1, FHL2, FKBP1A, FLNA, FLNC, FN1, FTH1, GAPDH, GDI2, GLO1, GOT1, GOT2, GPD1L, GPI, GSN, GSTO1, GSTP1, GUCY2D, GYG1, GYS1, H4C1, HADH, HADHA, HADHB, HBA1, HBB, HBD, HHATL, HIBADH, HIBCH, HINT2, HK1, HNRNPA1, HNRNPA2B1, HNRNPA3, HNRNPK, HNRNPM, HNRNPU, HP, HRC, HRG, HRNR, HSD17B10, HSDL2, HSP90AA1, HSP90B1, HSPA5, HSPA9, HSPB1, HSPB2, HSPB6, HSPB7, HSPD1, HSPE1, HSPG2, HTRA1, IDH2, IDH3A, IDH3B, IDH3G, IKBIP, IMMT, ITGA7, ITGB1, ITIH1, ITIH4, JPH2, JUP, KANK2, KGD4, KRT1, KRT10, KRT9, LAMA2, LAMA4, LAMA5, LAMB1, LAMB2, LAMC1, LAP3, LASP1, LDB3, LDHA, LDHB, LGALS1, LGALS3BP, LMNA, LONP1, LOXL1, LPP, LRPPRC, LTBP1, LTBP2, LUM, MACROD1, MAOA, MAOB, MAP3K19, MAP4, MB, MCCC1, MCCC2, MDH1, MDH2, MFAP5, MFGE8, MGST3, MLIP, MPC2, MRPS23, MT-CO1, MT-CO2, MT-CO3, MT-ND2, MYBPC3, MYH13, MYH3, MYH6, MYH7, MYH9, MYL2, MYL3, MYL4, MYL5, MYL6, MYO1C, MYOM1, MYOM2, MYOM3, MYOZ2, NACA, NDUFA10, NDUFA11, NDUFA12, NDUFA13, NDUFA2, NDUFA5, NDUFA6, NDUFA7, NDUFA8, NDUFA9, NDUFAB1, NDUFB10, NDUFB11, NDUFB3, NDUFB4, NDUFB5, NDUFB6, NDUFB7, NDUFB8, NDUFB9, NDUFS1, NDUFS2, NDUFS3, NDUFS4, NDUFS5, NDUFS6, NDUFS7, NDUFV1, NDUFV2, NDUFV3, NEBL, NES, NID1, NID2, NIPSNAP2, NNT, OGDH, OGN, OPA1, OR56B2, OXCT1, P4HB, PALLD, PALMD, PARK7, PCCB, PCMT1, PCOLCE2, PDHA1, PDHB, PDHX, PDLIM1, PDLIM3, PDLIM5, PEBP1, PFKM, PGK1, PGM1, PGM5, PHB1, PHB2, PKM, PKP2, PLEC, PLIN4, POSTN, PPIA, PPP1R12B, PPP2R1A, PRDX1, PRDX2, PRDX3, PRDX5, PRDX6, PRELP, PRKAR1A, PRPH, PSMA1, PSMA5, PSMB6, PTGDS, PTGES2, PYCR2, PYGB, PYGM, RAB7A, RBM3, RNH1, RPL15, RPL24, RPL27, RPL29, RPL31, RPL8, RPLP2, RPS14, RPS16, RPS20, RPS28, RPSA, RRAS, RSU1, RYR2, S100A1, S100A10, S100A13, S100A6, SCN7A, SDHA, SDHB, SERPINA1, SERPINA3, SERPINF1, SFN, SFPQ, SGCB, SGCD, SGCG, SLC20A2, SLC25A11, SLC25A12, SLC25A13, SLC25A3, SLC25A4, SLC4A1, SLMAP, SMOC2, SMPX, SMYD1, SNTA1, SOD1, SOD2, SORBS1, SORBS2, SPP2, SPTAN1, SPTBN1, SRI, SRL, SRPX, SSBP1, SSPN, STOML2, SUCLA2, SUCLG1, SUCLG2, SYNM, SYNPO, SYNPO2, SYNPO2L, TAGLN, TAGLN2, TCAP, TCP1, TF, TGFBI, TGM2, THBS1, THBS4, TIMM13, TIMP3, TINAGL1, TLN1, TMOD1, TMSB10, TMSB4X, TNNC1, TNNI3, TNNT2, TNS1, TNXB, TOP1, TPI1, TPM1, TPM2, TPM3, TPM4, TPP1, TPT1, TST, TTN, TTR, TUFM, TXN, UBA1, UQCRB, UQCRC1, UQCRC2, UQCRH, UQCRQ, VCAN, VCL, VCP, VDAC1, VDAC2, VIM, VTN, WDR1, XIRP1, YBX1, YBX3, YWHAB, YWHAE, YWHAG, YWHAQ, YWHAZ

Column: mmc3.xlsx-CON3-Gene_names
Genes (578): AAMDC, ABLIM1, ACAA2, ACADM, ACADS, ACADSB, ACADVL, ACAT1, ACO1, ACO2, ACOT13, ACOT9, ACSL1, ACTA1, ACTN1, ACTN2, ACTN4, ADPRHL1, ADRM1, AGBL2, AGL, AHNAK, AIFM1, AK1, AK2, AK3, AKR1A1, ALB, ALDH2, ALDH4A1, ALDH5A1, ALDH6A1, ALDH9A1, ALDOA, ALDOC, AMBP, ANKRD1, ANKRD18B, ANXA1, ANXA11, ANXA3, ANXA5, ANXA6, ANXA7, APCS, APOA1, APOA4, APOC3, APOE, ARHGAP44, ARHGDIA, ARPC3, ASAH1, ATP1A1, ATP1A3, ATP1B1, ATP2A2, ATP5F1A, ATP5F1B, ATP5F1C, ATP5F1D, ATP5IF1, ATP5ME, ATP5MF, ATP5MG, ATP5PB, ATP5PD, ATP5PF, ATP5PO, B3GLCT, BAG3, BCAM, BCKDHA, BCL2L13, BDH1, BGN, BLVRB, BSG, BZW2, C1QBP, C3, C9, CA1, CA13, CALD1, CALU, CAMK2D, CAND2, CANX, CAPZB, CASQ2, CAVIN1, CAVIN2, CAVIN4, CC2D1A, CDC37, CDH13, CDH2, CES2, CFL1, CFL2, CHCHD3, CILP, CISD1, CKB, CKM, CKMT2, CLGN, CLIC1, CLIC4, CLTB, CLTC, CLU, CNDP2, COL14A1, COL15A1, COL18A1, COL1A1, COL1A2, COL4A2, COL6A1, COL6A2, COL6A3, COQ8A, COQ9, COX17, COX20, COX4I1, COX5A, COX5B, COX6C, COX7A1, COXFA4, CPT1B, CRAT, CRIP2, CRYAB, CRYZ, CS, CSRP3, CTNNA1, CTNNA3, CTNNB1, CTSD, CTSG, CYB5R1, CYB5R3, CYC1, CYCS, DBI, DBT, DCD, DCN, DCXR, DECR1, DES, DKK3, DLAT, DLD, DLST, DMD, DNAH5, DNAJB4, DSG2, DSP, DUSP3, DYNC1LI1, ECH1, ECHS1, ECI1, ECI2, EEF1A2, EEF1B2, EEF1D, EEF2, EHD4, EIF4G1, EIF4H, ELN, EMILIN1, ENO1, ENO3, ERH, ERLIN1, ERP29, ESD, ETFA, ETFB, ETFDH, EXTL2, EZR, F13A1, F9, FABP3, FABP5, FARSA, FAU, FBLN1, FBLN2, FBN1, FERMT3, FGA, FGB, FGG, FH, FHL1, FHL2, FKBP3, FLII, FLNA, FLNC, FN1, FN3K, FTH1, GAPDH, GBE1, GCDH, GDI1, GDI2, GOT1, GOT2, GPI, GRAMD4, GSN, GSTK1, GSTP1, GUCY2D, GYG1, GYS1, H1-0, H4C1, HADH, HADHA, HADHB, HBA1, HBB, HBD, HIBADH, HIBCH, HIGD1A, HK1, HMGN1, HNRNPA2B1, HNRNPA3, HNRNPC, HNRNPK, HNRNPM, HNRNPR, HNRNPU, HP, HPSE2, HRC, HSD17B10, HSDL2, HSP90AA1, HSP90AB1, HSP90B1, HSPA5, HSPA6, HSPA8, HSPA9, HSPB1, HSPB6, HSPB7, HSPB8, HSPD1, HSPE1, HSPG2, HSPH1, IDH2, IDH3A, ILK, IMMT, ISOC1, ITIH1, IVD, JUP, KGD4, KIF20B, KPNB1, KRT1, KRT10, KRT2, KRT5, KRT9, LAMA2, LAMA4, LAMA5, LAMB1, LAMB2, LAMC1, LAMTOR1, LDB3, LDHA, LDHB, LETM1, LGALS1, LMNA, LMNB2, LPL, LRPPRC, LRRC47, LRRC75A, LTBP1, LTBP2, MAOA, MAOB, MAP3K19, MAP4, MARCKS, MB, MCCC2, MDH1, MDH2, ME2, MIF, MLIP, MPC1, MSN, MT-CO2, MUSTN1, MXRA7, MYBPC3, MYH13, MYH3, MYH6, MYH7, MYH7B, MYH9, MYL2, MYL3, MYL4, MYL5, MYL6, MYO1C, MYOM1, MYOM2, MYOM3, MYOZ2, NACA, NAP1L4, NDUFA10, NDUFA12, NDUFA13, NDUFA2, NDUFA5, NDUFA6, NDUFA7, NDUFA8, NDUFA9, NDUFAB1, NDUFB10, NDUFB11, NDUFB3, NDUFB4, NDUFB6, NDUFB8, NDUFB9, NDUFS1, NDUFS2, NDUFS3, NDUFS4, NDUFS5, NDUFS6, NDUFS7, NDUFS8, NDUFV1, NDUFV2, NEBL, NES, NEXN, NFIB, NID1, NID2, NIPSNAP2, NLRC5, NNT, NRAP, NUCLEOLIN, OAF, OBSCN, OGDH, OGN, OPA1, OPTN, OR6N2, OXCT1, P4HB, PACSIN3, PALMD, PARK7, PCBP1, PCCA, PCCB, PCMT1, PCOLCE2, PDCD5, PDCD6IP, PDHA1, PDHB, PDHX, PDIA3, PDIA6, PDLIM1, PDLIM3, PDLIM5, PEBP1, PFKM, PFKP, PGAM2, PGK1, PGM1, PGM5, PHB1, PHB2, PHPT1, PICALM, PKM, PKP1, PKP2, PLEC, PLG, PLIN4, POLH, POSTN, PPIA, PPP1R12B, PPP1R12C, PPP2R1A, PRDX1, PRDX2, PRDX3, PRDX5, PRDX6, PRELP, PRKCSH, PRPH, PRXL2A, PSMA1, PSMC1, PSMC4, PSME1, PTGDS, PTGES2, PTGFRN, PYGB, PYGM, QTRT1, RAB21, RAB7A, RAN, RNF40, RNH1, RPL23A, RPL24, RPL26, RPL27A, RPL29, RPL31, RPL4, RPL8, RPS16, RPS18, RPS19, RPS28, RPS3A, RPS4X, RRAS2, RSU1, RTCB, RYR2, S100A1, S100A13, S100A6, SAPCD2, SCLT1, SDC4, SDHA, SDHB, SERBP1, SERPINA1, SERPINC1, SERPINF1, SGCA, SGCD, SGCG, SLC20A2, SLC25A11, SLC25A12, SLC25A13, SLC25A3, SLC25A4, SLC25A5, SLC25A6, SLC4A1, SLMAP, SMPX, SMYD1, SOD1, SOD2, SORBS1, SORBS2, SPRTN, SPTAN1, SPTBN1, SRL, SRPX, STK24, SUCLA2, SUCLG1, SUCLG2, SUOX, SYNM, SYNPO, SYNPO2, SYNPO2L, TAGLN, TAGLN2, TAOK1, TAX1BP3, TCAP, TF, TGFBI, TGM2, THBS1, THSD4, TINAGL1, TLN1, TLN2, TMEM109, TMOD1, TMSB4X, TNNC1, TNNI1, TNNI3, TNNT2, TNS1, TNXB, TOLLIP, TPI1, TPM1, TPM2, TPM3, TPM4, TRAP1, TTN, TTR, TUBA4A, TUBB, TUFM, TXN, TXNDC5, UBA1, UBN2, UGP2, UNC45B, UQCRB, UQCRC1, UQCRC2, UQCRH, UQCRQ, VAMP3, VAPB, VCL, VCP, VDAC1, VDAC2, VIM, VTN, WDR1, XIRP1, YBX3, YWHAB, YWHAE, YWHAG, YWHAQ, YWHAZ, ZC3H6

Column: mmc3.xlsx-CON4-Gene_names
Genes (509): A2M, ABCB11, ABLIM1, ACAA2, ACADM, ACADVL, ACAT1, ACO2, ACSL1, ACTA1, ACTN1, ACTN2, ACTN4, ACTR1A, ADAMTSL5, ADPRHL1, AGL, AHNAK, AIFM1, AK1, AK3, AK4, AKR1B1, ALB, ALDH2, ALDH4A1, ALDH5A1, ALDH9A1, ALDOA, ALDOC, AMBP, ANG, ANKRD1, ANXA1, ANXA11, ANXA5, ANXA6, APCS, APOA1, APOA4, APOB, APOC1, APOC3, APOE, APOO, ARHGAP29, ARPC3, ASAH1, ASPN, ATP2A2, ATP5F1A, ATP5F1B, ATP5F1C, ATP5F1D, ATP5IF1, ATP5ME, ATP5MF, ATP5MG, ATP5MK, ATP5PB, ATP5PD, ATP5PF, ATP5PO, B2M, BAG3, BCAT2, BCKDHA, BCKDK, BDH1, BGN, C1QB, C1QBP, C1QC, C3, C8G, C9, CALD1, CALML5, CAMK2D, CANX, CAPZA2, CASQ2, CAVIN1, CCDC80, CDH1, CDH2, CFB, CFH, CFHR1, CGNL1, CHCHD3, CILP, CISD1, CIT, CKB, CKM, CKMT2, CLIC4, CLTC, CLU, COL18A1, COL1A1, COL1A2, COL3A1, COL4A1, COL4A2, COL6A1, COL6A2, COL6A3, COMP, COQ8A, COQ9, COX17, COX4I1, COX5A, COX5B, COX6B1, COX6C, COX7A1, COX7A2, COXFA4, CPB2, CPPED1, CPT1B, CRAT, CRIP2, CRLF1, CRP, CRYAB, CRYM, CS, CSRP1, CSRP3, CSTB, CTNNB1, CTSD, CYB5R1, CYB5R3, CYC1, CYCS, CYFIP2, DCN, DCXR, DECR1, DES, DLAT, DLD, DLST, DMD, DPT, DPYSL2, DSP, DSTN, DYNC1H1, ECH1, ECHS1, ECI1, EEF1A2, EEF1D, EEF1G, EEF2, EFEMP1, EHD2, EHD4, ELN, EMILIN1, ENO1, ENO3, EP400, ETFA, ETFB, ETFDH, F2, F9, FABP3, FABP5, FAM162A, FANCA, FBLN1, FBLN2, FBLN5, FBN1, FGA, FGB, FGG, FH, FHL1, FHL2, FIS1, FLNA, FLNC, FN1, FYB2, GAPDH, GDI2, GMEB1, GOT1, GOT2, GPD1L, GPI, GPX3, GSN, GSTK1, GSTO1, GSTP1, GYS1, H4C1, HADH, HADHA, HADHB, HBA1, HBB, HIBADH, HIBCH, HIGD1A, HK1, HNRNPA2B1, HNRNPK, HP, HPX, HRC, HRNR, HSD17B10, HSDL2, HSP90AA1, HSP90AB1, HSP90B1, HSPA2, HSPA5, HSPA8, HSPA9, HSPB1, HSPB2, HSPB6, HSPB7, HSPD1, HSPE1, HSPG2, HSPH1, HTRA1, HTRA3, IDH2, IDH3A, IDH3B, IDH3G, IGFALS, IKBIP, IMMT, ITGB1, ITIH1, ITIH2, ITIH3, ITIH4, JUP, KGD4, KIF20B, KRT1, KRT10, KRT2, KRT9, LAMA2, LAMA4, LAMA5, LAMB1, LAMB2, LAMC1, LBP, LDB3, LDHA, LDHB, LDHD, LGALS1, LGALS3, LMNA, LRPPRC, LTBP1, LTBP2, LUM, MAOA, MAOB, MAP3K19, MAP4, MB, MCCC1, MCCC2, MDH1, MDH2, MFAP5, MFGE8, MGAT1, MGP, MGST3, MIF, MLIP, MPC1, MPC2, MSN, MT-ATP6, MT-CO1, MT-CO2, MT-CO3, MUSTN1, MYBPC3, MYH13, MYH3, MYH6, MYH7, MYH9, MYL2, MYL3, MYL4, MYL5, MYOM1, MYOM2, MYOM3, MYOZ2, NDRG2, NDUFA10, NDUFA11, NDUFA12, NDUFA13, NDUFA2, NDUFA5, NDUFA7, NDUFA8, NDUFA9, NDUFAB1, NDUFB10, NDUFB11, NDUFB3, NDUFB4, NDUFB5, NDUFB6, NDUFB7, NDUFB8, NDUFB9, NDUFC2, NDUFS1, NDUFS2, NDUFS3, NDUFS4, NDUFS6, NDUFS7, NDUFS8, NDUFV1, NDUFV2, NEBL, NES, NID1, NID2, NIPSNAP2, NNT, NPPA, NPPB, OBSCN, OGDH, OGN, OLFML3, OPA1, ORM2, OXCT1, OXR1, P4HB, PALLD, PARK7, PCMT1, PCOLCE, PCOLCE2, PDHA1, PDHB, PDHX, PDIA3, PDLIM1, PDLIM3, PDLIM5, PEBP1, PFKM, PFKP, PFN1, PGK1, PGM1, PGM5, PHB1, PHB2, PKM, PKP2, PLA2G2A, PLEC, PLG, PLN, POSTN, PPIA, PPP1R12B, PPP2R1A, PRDX1, PRDX2, PRDX3, PRDX5, PRDX6, PRELP, PRPH, PSMA1, PTGDS, PTGES2, PUS7, PYGB, RAB2A, RAB7A, RAD51D, RPL15, RPL31, RPLP2, RPS16, RPS28, RRAS, RYR2, S100A1, S100A11, S100A13, S100A6, SAA1, SAA2, SDHA, SDHB, SERPINA1, SERPINA3, SERPINC1, SERPINE2, SGCB, SGCD, SGCG, SLC20A2, SLC25A11, SLC25A12, SLC25A13, SLC25A3, SLC25A4, SLMAP, SMPX, SMYD1, SNTA1, SOD1, SOD2, SORBS1, SORBS2, SPP2, SPTAN1, SPTBN1, SRL, SRPX, SUCLA2, SUCLG1, SUCLG2, SYNM, SYNPO, SYNPO2L, TAGLN, TAGLN2, TAX1BP3, TCAP, TF, TGFBI, TGM2, THBS4, TIMP3, TINAGL1, TLN1, TNC, TNNC1, TNNI3, TNNT2, TNS1, TNXB, TPI1, TPM1, TPM2, TPM3, TPM4, TPP1, TST, TTN, TTR, TUBA4A, TUBA8, TUBB, TUFM, TXN, UBA1, UGP2, UQCRB, UQCRC1, UQCRC2, UQCRH, UQCRQ, VCAN, VCL, VCP, VDAC1, VDAC2, VDAC3, VIM, VTN, WARS1, WDR1, XIRP1, YWHAE, YWHAG, YWHAZ, ZYX

Column: mmc3.xlsx-CON5-Gene_names
Genes (692): A2M, ABLIM1, ACAA2, ACADM, ACADS, ACADSB, ACADVL, ACAT1, ACO1, ACO2, ACOT13, ACOT9, ACSL1, ACSS1, ACTA1, ACTB, ACTBL2, ACTG1, ACTN1, ACTN2, ACTN4, ACTR1A, ACTR3, ADPRHL1, AFG3L2, AHNAK, AHSG, AIFM1, AK1, AK2, AK3, AK4, ALB, ALDH2, ALDH4A1, ALDH5A1, ALDH6A1, ALDH7A1, ALDH9A1, ALDOA, ALDOC, AMBP, ANXA1, ANXA11, ANXA3, ANXA5, ANXA6, ANXA7, APCS, APOA1, APOA4, APOE, APOO, APOOL, ARHGAP29, ARHGDIA, ARHGDIB, ARL6IP5, ARPC2, ARPC3, ARPC4, ASAH1, ASNS, ATP1B1, ATP2A2, ATP2A3, ATP5F1A, ATP5F1B, ATP5F1C, ATP5F1D, ATP5IF1, ATP5ME, ATP5MF, ATP5MG, ATP5MK, ATP5PB, ATP5PD, ATP5PF, ATP5PO, B2M, BAG3, BANF1, BCAT2, BCKDHA, BCS1L, BDH1, BGN, BLVRB, C1QBP, C3, CA1, CA2, CALD1, CALR, CALU, CAMK2D, CANX, CAP1, CAPN1, CAPZA1, CAPZA2, CAPZB, CASQ2, CAT, CAV1, CAV2, CAVIN1, CAVIN2, CAVIN4, CCT7, CD36, CDH13, CDH2, CFL1, CFL2, CHCHD3, CISD1, CKB, CKM, CKMT2, CLIC1, CLIC4, CLTB, CLTC, CLU, CNN2, COA6, COL15A1, COL18A1, COL1A1, COL1A2, COL4A2, COL6A1, COL6A2, COL6A3, COQ5, COQ6, COQ8A, COQ9, CORO1A, COX17, COX4I1, COX5A, COX5B, COX6A1, COX6B1, COX6C, COX7A1, COX7A2, COXFA4, CPT1B, CPT2, CRAT, CRIP2, CRYAB, CRYM, CRYZ, CS, CSRP1, CSRP3, CSTB, CTNNA1, CTNNA3, CTNNB1, CTSD, CTSG, CUTA, CYB5A, CYB5B, CYB5R1, CYB5R3, CYC1, CYCS, DAG1, DBI, DCXR, DDOST, DDT, DECR1, DES, DGLUCY, DLAT, DLD, DLST, DMD, DMTN, DPYSL2, DSP, DSTN, DUSP3, DUT, ECH1, ECHS1, ECI1, ECI2, EEF1A2, EEF1D, EEF1G, EEF2, EHD2, EHD4, ELANE, ELAVL1, ELOC, EMD, EMILIN1, ENDOD1, ENO1, ENO3, EPX, ESD, ESYT1, ETFA, ETFB, ETFDH, EZR, F13A1, F2, FABP3, FABP5, FAHD1, FAM162A, FBLN2, FBLN5, FBN1, FERMT3, FGA, FGB, FGG, FH, FHL1, FHL2, FKBP1A, FLNA, FLNC, FN1, FTH1, FTL, FXYD1, GAPDH, GLO1, GNAS, GNB1, GNG12, GOT1, GOT2, GP1BA, GP9, GPD1L, GPI, GPX3, GRAMD4, GRHPR, GSN, GSR, GSTK1, GSTO1, GSTP1, GUCY2D, GYG1, GYS1, H1-0, H1-5, H3-7, H4C1, HADH, HADHA, HADHB, HAGH, HBA1, HBB, HBD, HIBADH, HIBCH, HINT2, HK1, HLA-A, HMGB2, HNRNPA2B1, HNRNPA3, HNRNPD, HNRNPDL, HNRNPK, HNRNPR, HNRNPU, HP, HPSE2, HPX, HRC, HRNR, HSD17B10, HSDL2, HSP90AA1, HSP90AB1, HSP90B1, HSPA2, HSPA5, HSPA8, HSPA9, HSPB1, HSPB2, HSPB6, HSPB7, HSPD1, HSPE1, HSPG2, IDH2, IDH3A, IDH3B, IDH3G, IKBIP, ILK, IMMT, INF2, ITGA2B, ITGB1, ITGB3, ITIH2, ITIH4, JUP, KCNIP3, KGD4, KIF20B, KRT1, KRT10, KRT14, KRT2, KRT9, LAMA2, LAMA4, LAMA5, LAMB1, LAMB2, LAMC1, LAMTOR5, LAP3, LASP1, LBP, LDB3, LDHA, LDHB, LDHD, LGALS1, LGALS3, LGALS3BP, LIMS1, LMNA, LMO7, LPP, LRPPRC, LTF, LUM, LYPLAL1, LYZ, MACROD1, MACROH2A1, MAOA, MAOB, MAP4, MARCKS, MAVS, MB, MCCC1, MCCC2, MDH1, MDH2, ME2, MFAP5, MGST3, MLIP, MMAB, MMP9, MMRN1, MPC1, MPC2, MPO, MSN, MT-ATP6, MT-CO1, MT-CO2, MT-CO3, MT-CYB, MT-ND1, MT-ND2, MT-ND4, MT-ND5, MTCH2, MXRA7, MYBPC3, MYH13, MYH3, MYH6, MYH7, MYH7B, MYH9, MYL2, MYL3, MYL4, MYL5, MYL7, MYO1A, MYO1C, MYOM1, MYOM2, MYOM3, MYOZ2, NACA, NAP1L1, NDUFA10, NDUFA11, NDUFA12, NDUFA13, NDUFA2, NDUFA5, NDUFA6, NDUFA7, NDUFA8, NDUFA9, NDUFAB1, NDUFB10, NDUFB11, NDUFB3, NDUFB4, NDUFB5, NDUFB6, NDUFB7, NDUFB8, NDUFB9, NDUFC1, NDUFC2, NDUFS1, NDUFS2, NDUFS3, NDUFS4, NDUFS5, NDUFS6, NDUFS7, NDUFS8, NDUFV1, NDUFV2, NEBL, NES, NFS1, NHLRC2, NIBAN1, NID1, NID2, NIPSNAP2, NLRC5, NNT, NRGN, NSFL1C, NUCB1, NUMA1, OCIAD1, OGDH, OPA1, OR6N2, OXCT1, P4HB, PALMD, PARK7, PCBD2, PCCA, PCMT1, PCOLCE2, PDHA1, PDHB, PDHX, PDIA3, PDIA4, PDIA6, PDLIM1, PDLIM3, PDLIM5, PEBP1, PFKL, PFKM, PFKP, PFN1, PGD, PGK1, PGM1, PGM5, PHB1, PHB2, PKM, PKP2, PLEC, PLEK, PLG, PLIN4, PLN, PPBP, PPIA, PPIB, PPIF, PPP1R12B, PPP2R1A, PRDX1, PRDX2, PRDX3, PRDX5, PRDX6, PRELP, PRG2, PRKAR1A, PRKCSH, PRTN3, PRXL2A, PSMA1, PSMA6, PSMB6, PSMD9, PTGDS, PTGES2, PTPN18, PYGB, PYGM, QDPR, RAB7A, RACK1, RALB, RETN, RHOA, RNASE2, RNASE3, RNH1, RPL11, RPL13, RPL15, RPL21, RPL23A, RPL24, RPL27, RPL27A, RPL28, RPL29, RPL31, RPL35, RPL4, RPL7, RPL8, RPLP2, RPS11, RPS12, RPS14, RPS16, RPS18, RPS19, RPS20, RPS23, RPS28, RPS3A, RPS4X, RPSA, RRAS, RRAS2, RSU1, RTCB, RTN3, S100A1, S100A10, S100A12, S100A13, S100A6, S100A8, S100A9, SDHA, SDHB, SELENBP1, SENP3, SERPINA1, SERPINA3, SERPINB6, SERPINF1, SFPQ, SGCB, SGCD, SGCG, SH3BGRL, SH3BGRL3, SIRT5, SLC20A2, SLC25A11, SLC25A12, SLC25A13, SLC25A20, SLC25A3, SLC25A4, SLC4A1, SLIRP, SLMAP, SMARCD3, SMPX, SMYD1, SNCG, SNTA1, SNX3, SOD1, SOD2, SORBS1, SPTAN1, SPTB, SPTBN1, SRL, SSBP1, SSPN, STOM, STOML2, STX7, SUCLA2, SUCLG1, SUCLG2, SVIL, SYNM, SYNPO, SYNPO2, SYNPO2L, SYVN1, TAGLN2, TAX1BP3, TCAP, TF, TFAM, TGM2, THBS1, TIMM13, TIMM8A, TINAGL1, TJP1, TLN1, TMED10, TMEM109, TMEM65, TMOD1, TMSB10, TMSB4X, TNNC1, TNNI3, TNNT2, TNS1, TOMM22, TOP1, TPD52L2, TPI1, TPM1, TPM2, TPM3, TPM4, TPP1, TPT1, TST, TTN, TTR, TUBA4A, TUBA8, TUBB1, TUBB6, TUFM, TXN, UBA1, UBN2, UGP2, UNC13D, UQCR10, UQCR11, UQCRB, UQCRC1, UQCRC2, UQCRH, UQCRQ, VAPA, VASP, VCL, VCP, VDAC1, VDAC2, VDAC3, VIM, VTA1, VTN, WDR1, XIRP1, YBX1, YBX3, YWHAB, YWHAE, YWHAG, YWHAQ, YWHAZ, ZYX

Column: mmc3.xlsx-CON6-Gene_names
Genes (391): A2M, ABCB11, ABLIM1, ACAA2, ACADM, ACADSB, ACADVL, ACAT1, ACO2, ACOT13, ACSL1, ACSS1, ACTA1, ACTN1, ACTN2, ACTN4, AHNAK, AIFM1, AK1, AK2, AK3, ALB, ALDH2, ALDH4A1, ALDOA, ALDOC, ANK1, ANXA1, ANXA11, ANXA5, ANXA6, ANXA7, APCS, APOA1, APOA4, APOE, APOOL, ARHGDIA, ASAH1, ATP2A2, ATP5F1A, ATP5F1B, ATP5F1C, ATP5F1D, ATP5IF1, ATP5ME, ATP5MF, ATP5MG, ATP5PB, ATP5PD, ATP5PO, BAG3, BCAM, BDH1, BGN, BLVRB, C1QBP, C3, CA1, CA2, CAMK2D, CAPZA2, CAPZB, CASQ2, CAT, CAVIN1, CAVIN2, CDH13, CDH2, CFL1, CHCHD3, CKB, CKM, CKMT2, CLTC, CLU, COL18A1, COL1A1, COL1A2, COL4A2, COL6A1, COL6A2, COL6A3, COQ8A, COQ9, COX4I1, COX5A, COX5B, COX6C, COX7A1, COX7A2, COXFA4, CPT1B, CRIP2, CRYAB, CS, CSRP3, CTNNB1, CTSD, CTSG, CYB5R1, CYCS, DBT, DCD, DECR1, DES, DGLUCY, DLAT, DLD, DLST, DMD, DPYSL2, DSP, DTNA, ECH1, ECHS1, ECI1, ECI2, EEF1B2, EHD4, ENO1, ENO3, EPB41, ETFA, ETFB, ETFDH, EZR, FABP3, FABP5, FAM107B, FARSA, FAU, FBN1, FERMT3, FGA, FGB, FGG, FH, FHL1, FHL2, FLII, FLNA, FLNC, FN1, FN3K, FTH1, GAPDH, GOT2, GP1BB, GPI, GSN, GSR, GSTK1, GYG1, GYS1, H1-0, H1-2, H1-5, H4C1, HADH, HADHA, HADHB, HBA1, HBB, HBD, HIBADH, HIGD1A, HK1, HNRNPA2B1, HNRNPK, HNRNPM, HNRNPU, HP, HRC, HSDL2, HSPA5, HSPA8, HSPA9, HSPB1, HSPB6, HSPB7, HSPD1, HSPE1, HSPG2, IDH2, IDH3A, IKBIP, IMMT, ITGA7, ITGB3, JUP, KGD4, KIF20B, KRT1, KRT10, KRT2, KRT5, KRT9, LAMA2, LAMA5, LAMB1, LAMB2, LAMC1, LDB3, LDHA, LDHB, LMNA, LMNB2, LMO7, LRBA, LRPPRC, LUM, MAOA, MAOB, MAP4, MAPK3, MARCKS, MB, MCCC2, MDH1, MDH2, MIF, MLIP, MSN, MT-CO2, MXRA7, MYBPC3, MYH13, MYH3, MYH6, MYH7, MYH9, MYL2, MYL3, MYL4, MYL5, MYO1C, MYOM1, MYOM2, MYOM3, MYOZ2, NACA, NDUFA10, NDUFA12, NDUFA13, NDUFA2, NDUFA5, NDUFA7, NDUFA9, NDUFB10, NDUFB4, NDUFB6, NDUFB8, NDUFB9, NDUFS1, NDUFS3, NDUFS4, NDUFS5, NDUFS6, NDUFS7, NDUFV1, NDUFV2, NEBL, NES, NID1, NID2, NIPSNAP2, NNT, NRAP, OBSCN, OGDH, OXCT1, P4HB, PACSIN3, PALLD, PALMD, PARK7, PCCB, PDHA1, PDHB, PDHX, PDIA3, PDIA6, PDLIM1, PDLIM3, PDLIM5, PEBP1, PFKM, PFN1, PGK1, PGM5, PHB1, PHB2, PKM, PKP2, PLEC, PLIN4, PLN, PPIA, PPM1K, PPP1R12B, PRDX1, PRDX2, PRDX3, PRDX5, PRELP, PRKAR1A, PRPH, PSMA1, PTMA, PYGB, RAN, RPL18, RPL24, RPL29, RPL31, RPL4, RPL8, RPLP2, RPS14, RPS16, RPS19, RPS28, S100A1, SDHA, SDHB, SELENBP1, SERPINA1, SGCD, SLC25A11, SLC25A12, SLC25A3, SLC25A4, SLC25A5, SLC4A1, SLMAP, SMYD1, SOD2, SORBS1, SORBS2, SPTA1, SPTAN1, SPTB, SPTBN1, SRL, STOM, SUCLA2, SUCLG2, SYNM, SYNPO, SYNPO2, SYNPO2L, TAGLN2, TAX1BP3, TCAP, TCP1, TGM2, THBS1, TLN1, TLN2, TMEM109, TMEM256, TMOD1, TMSB4X, TNNC1, TNNI3, TNNT2, TNS1, TPI1, TPM1, TPM2, TPM3, TPM4, TTN, TTR, TUBA8, TUFM, UBN2, UQCRB, UQCRC1, UQCRC2, UQCRQ, VCL, VCP, VDAC1, VDAC2, VDAC3, VIM, WDR87, XIRP1, YWHAE

Column: mmc3.xlsx-CON7-Gene_names
Genes (343): A2M, ACO2, ACTBL2, ACTN1, ACTN4, ACTR3, AEBP1, AHNAK, AHSP, ALB, ALDH9A1, ALDOA, AMBP, ANXA1, ANXA11, ANXA4, ANXA5, ANXA6, AOC3, APCS, APOA1, APOA4, APOA5, APOC1, APOC2, APOC3, APOE, APRT, ARHGDIA, ARHGDIB, ASPH, ATP5F1A, ATP5F1D, AZGP1, B2M, BGN, BLVRA, BLVRB, C1QB, C1QC, C1S, C3, C5, C7, C8A, C8B, C9, CA1, CA2, CACNA1A, CALD1, CALML5, CAP1, CAPG, CAPZA1, CAPZA2, CAPZB, CAT, CCDC61, CD151, CD74, CD9, CDH1, CFB, CFD, CFH, CLEC3B, CLIC1, CLTA, CLTB, CLTC, CLU, CNDP2, CNN1, CNN3, CNP, COL12A1, COL14A1, COL15A1, COL18A1, COL1A1, COL1A2, COL3A1, COL4A1, COL4A2, COL5A1, COL6A1, COL6A2, COL6A3, CORO1A, CP, CPB2, CPXM1, CRIP1, CRIP2, CSRP1, CTSD, CTSG, CXCL14, DAD1, DAG1, DBN1, DCD, DCN, DDX17, DES, DPYSL2, DPYSL3, EEF1D, EEF1G, EFEMP1, EFEMP2, EHD2, ELN, EMILIN1, ENO1, EPB41L2, F10, F13A1, FABP4, FABP5, FBLN1, FBLN2, FBN1, FERMT2, FGA, FGB, FGG, FHL1, FKBP1A, FLG2, FLNA, FLNB, FN1, GAPDH, GDI1, GLIPR2, GNAI2, GON7, GPX1, GSN, GSTP1, H1-10, H1-3, H1-5, H4C1, HADHA, HBA1, HBB, HBD, HK1, HNRNPA2B1, HNRNPA3, HNRNPAB, HNRNPC, HNRNPK, HNRNPL, HNRNPM, HP, HPX, HRG, HRNR, HSP90AB1, HSP90B1, HSPA5, HSPB1, HSPB6, HSPD1, HSPG2, IDH1, IGFALS, IGFBP5, IGFBP7, IGLL5, IMMT, ITIH1, ITIH2, ITIH4, JCHAIN, KANK2, KCTD12, KNG1, KRT1, KRT10, KRT13, KRT14, KRT16, KRT2, KRT3, KRT5, KRT9, LAMA4, LAMA5, LAMB2, LAMC1, LAP3, LASP1, LDHA, LDHB, LGALS1, LMNA, LMNB1, LTBP2, LUM, LYZ, MAP4, MAPK1, MAPRE1, MCAM, MDH2, MGP, MSN, MVP, MYH10, MYH11, MYH9, MYL6, MYLK, MYO1C, MYOF, NAGK, NID1, NID2, NUCLEOLIN, PABPN1, PAICS, PCBP2, PCOLCE2, PDHB, PDIA3, PDIA4, PDLIM1, PEBP1, PFN1, PHB2, PIP4K2A, PKM, PLAC9, PLEC, PLEKHG5, PLG, PLIN1, PLTP, PODN, PPIA, PRDX1, PRDX2, PRELP, PRG4, PRKAR2A, PRKCSH, PRSS23, PSMB9, PTBP1, PTMA, PUS7, PYGB, QSOX1, RAB5C, RBMX, RHOG, RNASE4, RNH1, RPL29, RPLP2, RPN1, RPS14, RPS19, RPS3, RPS5, RPS7, RPS9, RPSA, RRBP1, RTN4, SARNP, SELENBP1, SELENOP, SERPINA1, SERPINA10, SERPINA3, SERPINA4, SERPINB12, SERPINF1, SERPINF2, SERPING1, SLC20A2, SLC25A3, SLC25A6, SLC35F6, SLC4A1, SMAD2, SNX3, SORBS1, SPON1, SPP2, SPTAN1, SPTB, SPTBN1, SQOR, SRI, SRPX, STAB1, STIP1, STOM, TAGLN, TAGLN2, TARDBP, TF, TGFBI, TGM2, TIMP3, TINAGL1, TKT, TLN1, TMSB4X, TNC, TNS1, TNXB, TOMM22, TPI1, TPM2, TPM3, TPM4, TTR, TXN, TXNDC5, UBA1, UBE2I, UQCRC2, VAT1, VCL, VCP, VIM, VTN, VWF, XRN2, YWHAB, YWHAE, YWHAG, YWHAQ, YWHAZ, ZYX
